Gene lists read by software from the paper's tables and supplementary files (Rummagene). Names were converted to human gene symbols, whatever the organism studied; row order is not kept.

Genes (7): ATP5PF, F2, F3, F5, F7, F8, F9
Column: JYPharm-3-259.pdf-1-Code

Paper: PMC3249737
